Source: Rummagene, which extracts columns of genes from supplementary tables. Genes are given as human symbols even where the study used another organism, and not in the table's order.

Genes (6): CAT FAS KLK15 LIPE PNPLA2 SREBF2
Column: 12986_2019_Article_333.nxml--Gene
Caption: of 0.4 mmol/L forward and reverse primers, 0.4 μL of 0.4 mmol/L fluorescence probe, **1**  The PCR Primer and Probe sequence of different genesFASHMG-COARHSLATGLCATACOAMPKSREBP-2GADPH

Paper: PMC6341655
